Paper: PMC12765315
Source: Rummagene, which extracts columns of genes from supplementary tables. Genes are given as human symbols even where the study used another organism, and not in the table's order.

Column: 12891_2025_Article_9370.nxml-Table_2-Seg; 12891_2025_Article_9370.nxml-Table_3-Seg
Genes (5): C3, C4A, C5, C6, C7
